Paper: PMC7566128
Source: Rummagene, which extracts columns of genes from supplementary tables. Genes are given as human symbols even where the study used another organism, and not in the table's order.

Column: 40659_2020_Article_314.nxml--Correlated_Gene
Caption: cBioPortal online database for renal clear cell carcinoma (TCGA, Provisional), we identified the top **1**  Co-expression genes of SHMT2 in kidney cancer by cBioPortalNDUFA4L2TCEA3RACK1HYILRRC23RPLP0ALDOAPHB2UBXN6RPS5
Genes (10): ALDOA, COXFA4L2, HYI, LRRC23, PHB2, RACK1, RPLP0, RPS5, TCEA3, UBXN6
